Paper: PMC12131611
Source: Rummagene, which extracts columns of genes from supplementary tables. Genes are given as human symbols even where the study used another organism, and not in the table's order.

Column: 12974_2025_3470_MOESM1_ESM.docx-2-Primers
Genes (22): ACTB AGPAT4 APOE CLEC7A CTSB CTSD FABP3 FAR1 GAPDH GCLC IL1B LPL MAP1LC3B MARCO MSR1 P2RY12 PDK4 SLC1A5 SLC7A5 TLR2 TLR4 TREM2

Column: 12974_2025_3470_MOESM2_ESM.xlsx-Table_S2-Genes
Genes (486): A2M AARSD1 ABCC5 ABHD4 ABI1 ABITRAM ACSL1 ACSL5 ADA ADGRE3 ADI1 AGT AIFM2 ALDH1L2 AMD1 ANKRD22 ANTXR1 ANXA3 APOBEC3G APOC2 APOL2 APOL3 ARAP2 ARHGAP10 ARMC9 ASF1A ASNS ASPHD2 ASRGL1 ASS1 ATRN ATRX ATXN7L3B AXL B2M B4GALT1 BASP1 BAZ1A BCAR3 BCL2A1 BLNK BLVRA BPNT2 BRAT1 BRD3 BTN2A1 C19orf38 C3 C8orf33 CAMKK1 CASK CASP10 CASP4 CASP5 CASP7 CASS4 CASTOR2 CBX5 CBX8 CCL3 CCPG1 CCR1 CD163 CD40 CD44 CD46 CD47 CD48 CD82 CD86 CDC42SE2 CDK1 CDKN1B CEBPB CELF1 CEP135 CFAP298 CGN CHD1L CHI3L1 CHST11 CHST2 CLIC4 CLN5 CMKLR1 CMPK2 COPRS COQ8A COXFA4 COXFA4L3 CPD CPM CRYBG1 CSF1R CST3 CTSS CX3CR1 CXCR2 CYRIA CYSTM1 CYTH4 DAB2 DDHD1 DDX60 DDX60L DENND5A DESI1 DHFR DHRS3 DHX58 DNAJA1 DNAJC1 DPH2 DPP7 DTX2 DTX3L EDEM1 EEF2K EHD1 EIF2AK2 EMILIN2 EPSTI1 ERN1 ERO1B ESRRA ETV3 EVI2A FAM110B FAM177A1 FAM241A FAM8A1 FAS FBXO38 FBXO6 FCGBP FCGRT FERMT2 FGL2 FKBP5 FLI1 FLNA FLVCR2 FNDC3B FTO FUCA1 FUCA2 GAPT GBP1 GCLM GFPT1 GFPT2 GIMAP5 GIMAP8 GINS3 GK GLB1 GLIPR1 GLUL GOLIM4 GOLM1 GPATCH11 GPR34 GPR84 GRAMD1A GTF2I GTPBP2 HAVCR2 HCK HELZ2 HERC5 HEXA HEXB HFE HGSNAT HIRIP3 HIVEP1 HLA-A HLA-B HLA-C HLA-E HLA-F HMOX1 HPF1 HTRA1 ICAM1 IDO1 IDUA IFI35 IFIH1 IFIT1 IFIT2 IFIT3 IFIT5 IFITM1 IFNGR1 IFRD1 IGFLR1 IGSF8 IL1B IL1RN IL3RA IPCEF1 IRAK1 IRF4 IRF9 IRS2 ISG15 ISG20 ITGA4 ITGA6 ITGB5 ITGB7 ITPRIPL2 JAK2 JAK3 JAML JUNB JUND KDM3A KLHL36 KMO KYNU LAP3 LDB1 LGALS12 LGALS3 LGALS9 LIG1 LILRA5 LILRB2 LILRB3 LIMD2 LIMK2 LIPA LMTK2 LPGAT1 LRATD2 LRP1 LRP10 LRRK2 LTBR LYSMD2 MAN2B1 MAP1LC3A MARCKS MBP MCC MCL1 MCOLN1 MEF2A MEFV MEGF9 MERTK METTL2B MFGE8 MGAT5 MGLL MGMT MINK1 MLKL MPEG1 MPG MRAS MRC2 MTA1 MTF1 MTHFD2 MVP MX1 MX2 MYBPH MYO1G NAB1 NAGLU NAMPT NCAPG2 NCF1 NECTIN2 NEK6 NFAT5 NFKB1 NFKB2 NFKBIA NIBAN1 NMI NR4A3 NRP2 NT5C3A NUB1 OAS1 OAS2 OAS3 OCIAD2 OLFML3 OLR1 OPTN P2RX7 P2RY11 P2RY12 PALM2AKAP2 PANX1 PARP1 PARP10 PARP12 PARP14 PARP9 PBXIP1 PDCD4 PDK2 PEX13 PGBD5 PHGDH PI4K2A PIGR PIK3AP1 PIK3C2B PILRA PIN4 PLA2G15 PLAUR PLBD2 PLD4 PLEK PLIN2 PLP1 PLSCR1 PLXDC2 PML POLA1 POLR1G POLR3E PPAN PPM1H PPT1 PRKAG2 PRMT2IP PROCR PSAT1 PSMB9 PSME2 PSTPIP2 PTAFR PTPN1 PTPRCAP QSER1 RAB2B RAB3IL1 RAB42 RAB5IF RAP2C RAPGEF2 RASGRP3 RBM38 RBM47 RCN1 REL RELB RFTN1 RGS12 RHBDD1 RIGI RILP RIN1 RIPK2 RMI1 RNASET2 RNF213 ROBO1 RPS6KA4 RRAS RRM1 RUBCN RXRA S100A10 SAMD9 SAMD9L SAMSN1 SASH1 SCARB1 SCARF1 SDF4 SDS SELENOM SELENOS SEMA4A SERPINB9 SESN2 SGTB SH3PXD2A SH3TC1 SIGLEC5 SIRPB1 SLAMF7 SLAMF8 SLC1A5 SLC2A5 SLC2A6 SLC35F2 SLC37A2 SLC6A12 SLCO2B1 SLFN13 SLFN5 SMAD1 SMIM14 SNX10 SNX11 SOCS6 SOD2 SORL1 SP110 SPART SPATS2 SPINDOC SPP1 SPTAN1 SPTBN1 SQSTM1 SRC SSRP1 ST14 ST3GAL1 ST6GAL1 STAB1 STAMBPL1 STAT1 STAT2 STAT5A STK17B STK26 STX11 SUPT16H SYT2 SYT6 TANK TAP1 TAP2 TAPBP TBC1D2B TCF4 TESC TGFBR1 TIAM1 TICAM2 TIFA TJP2 TLE3 TLE5 TLR8 TMC8 TMEM120A TMEM41B TMEM50B TMEM69 TMOD2 TNFAIP2 TNFAIP3 TNFAIP8 TNIK TOR1B TOR4A TPRG1L TRAF1 TRAF3 TRAFD1 TRANK1 TREM2 TRIP10 TSEN54 TSPAN33 TTYH3 TXN TYMP UBE2L6 UXS1 VPS9D1 VRK2 WARS1 WBP2 WNT5A XRCC1 XRN1 YES1 ZC3H12A ZMIZ2 ZNF428

Column: 12974_2025_3470_MOESM2_ESM.xlsx-Table_S4-Unnamed_2
Genes (79): ABCC5 ADGRE5 AMT ANXA6 APOE ARAP3 ARMCX2 ASRGL1 ATAD1 BCAR3 C5AR1 CD101 CD302 CD48 CD93 CEMIP2 CTNNB1 CYP27A1 DAPK1 DNASE1L1 EHHADH EPHB3 FABP3 FBXO2 GLMP GNPTAB GPNMB HDDC2 HIP1 HNMT IDUA LDHD LMNA LMTK2 LRP1 LTBR MAOA MB MCFD2 MFSD1 MICOS10 MPDU1 MSX2 NAGA OAS3 PALM2AKAP2 PCK1 PDE1B PDLIM1 PIGB PNKD PSMB9 RENBP SCIN SERPINB9 SIL1 SLC2A5 SLC43A3 SLC67A1 SLC6A12 SORL1 SRD5A3 STAB1 TEX30 TFRC THBD TMEM87B TNFSF13 TPST2 TRAF3IP3 TRPV2 TSPAN15 TTI1 UBA7 VSIG4 WASHC2A WASHC3 WASHC4 WASHC5

Column: 12974_2025_3470_MOESM2_ESM.xlsx-Table_S5-Unnamed_3
Genes (82): AARSD1 AIG1 AMT ANKRD22 ANTXR2 ANXA6 ASRGL1 ATAD1 C5AR1 CA13 CD101 CD4 CD69 CDH1 CGN CHI3L1 CKLF CTNNA1 CTNNB1 CTSB CXCL10 CYB5R2 DCAF16 DHRS3 DLG1 DPH2 EDNRA ENDOD1 FABP3 FBXO2 FCGR2A FERMT2 GLMP HAVCR2 HDDC2 HINT2 HMCES HSD17B14 IFNAR1 IL1RN INPP4B KLHL20 LILRA6 LMAN1 LMNA MAOA MB MCFD2 MEGF9 MINDY2 MPDU1 NAA16 NEK6 NUDT6 PDE1B PLD4 PLP2 PNPLA6 PTDSS2 RASA3 RENBP SCIN SEPTIN3 SLAMF8 SLC36A4 SLC5A3 SLC6A12 SPINT2 STARD4 STK32C STYXL2 TBC1D8B TJP2 TMCC1 TRAF3IP3 TRPV2 TSLIG1 TUBE1 VSIG4 VSIR VWA8 ZDHHC7
